Paper: PMC10837196
Gene lists read by software from the paper's tables and supplementary files (Rummagene). Names were converted to human gene symbols, whatever the organism studied; row order is not kept.

Column: BLOODA_ADV-2023-011165-mmc2.xlsx-Somatic_Mutations-Gene
Genes (33): BCOR, CBL, CCND2, CTCF, CUX1, DNMT3A, EZH2, GATA1, GSTT1, IDH1, JAK1, KDM3A, KMT2A, KMT2C, KMT2D, KRAS, LRP1B, NFE2, NKTR, NRAS, PHF6, PHIP, PRKDC, PTPN11, PTPN14, RRBP1, SETBP1, SF3B1, SPTBN2, SRSF2, SUZ12, TET2, ZRSR2

Column: BLOODA_ADV-2023-011165-mmc2.xlsx-CL_gene_list-Gene
Genes (100): ACSL3, ASXL1, ASXL2, BCLAF1, BCOR, BCORL1, BRAF, BRCC3, CBL, CBLB, CCND2, CEBPA, CR1, CREBBP, CSF1R, CSF3R, CTCF, CUX1, DDB2, DNMT3A, EED, ELF4, EP300, ETNK1, ETV5, ETV6, EZH2, FAT4, FGD5, FLT3, GATA1, GATA2, GATA3, GNA13, GNAS, GNB1, HLA-A, IDH1, IDH2, IKZF1, IKZF2, IKZF3, JAK1, JAK2, JAK3, KDM6A, KIT, KMT2A, KMT2C, KRAS, LRP1B, LUC7L2, LY75-CD302, MAML2, MPL, MTOR, MYC, MYH11, NF1, NKTR, NPEPPS, NPM1, NRAS, NRP1, NT5C3A, PCMTD1, PDS5B, PDSS2, PHF6, PHIP, PPM1D, PRPF40B, PRPF8, PTEN, PTPN11, RAD21, RGL3, RUNX1, SETBP1, SETD2, SETDB1, SF1, SF3A1, SF3B1, SIRPA, SMC1A, SMC3, SRSF2, STAG1, STAG2, SUZ12, TET2, TNC, TP53, U2AF1, U2AF2, USP6, WT1, ZCRB1, ZRSR2

Column: BLOODA_ADV-2023-011165-mmc2.xlsx-Figure_7-Gene
Genes (8): CSF3, FGFR3, FGG, JAG1, MITF, PLEK, SPTA1, USH2A

Column: BLOODA_ADV-2023-011165-mmc2.xlsx-Figure_S9A-Gene
Genes (45): ABCC4, ALOX12, APP, COL24A1, COL3A1, CSF3, CYP4F12, EDN1, F10, F5, FGFR3, FGG, FN1, GATA2, GATA4, GPI, ITGB2, ITPR2, JAG1, KLC3, MITF, MMP9, MYH9, NBEAL2, NOTCH1, NOTCH2, P2RX7, PDE11A, PLA2G3, PLAT, PLEC, PLEK, PRKCQ, PROS1, SERPINA10, SOX4, SPTA1, SRF, STAT5A, TGFBR2, TLR2, TNFSF9, TRPV4, USH2A, VWF

Column: BLOODA_ADV-2023-011165-mmc2.xlsx-Figure_S9B-Gene
Genes (5): BRCA2, FANCA, FANCC, FANCL, SLX4

Column: BLOODA_ADV-2023-011165-mmc2.xlsx-Figure_S9C-Gene
Genes (23): COL1A2, COL4A2, COL4A3, COL4A4, COL4A5, COL6A2, COMP, CREB3L3, ERBB2, FGFR3, FLT3, GH2, ITGB4, LAMA1, LAMA3, LAMA4, PIK3R3, PRL, TLR2, TNN, TNXB, TSC2, VWF
